Gene lists read by software from the paper's tables and supplementary files (Rummagene). Names were converted to human gene symbols, whatever the organism studied; row order is not kept.

Genes (6): C3 C4A C5 C2 C7 C6
Column: publichealth_v10i1e48947_app1.pdf-25-饮酒

Paper: PMC11031699
